Paper: PMC2873418
Source: Rummagene, which extracts columns of genes from supplementary tables. Genes are given as human symbols even where the study used another organism, and not in the table's order.

Column: 1471-2148-10-117.nxml--SLC1_nomenclature
Caption: In mammals, five EAAT genes (EAAT **1**)  Gene Aliases in Different NomenclaturesEAAT3EAAT2EAAT1EAAT4EAAT5
Genes (7): SLC1A1 SLC1A2 SLC1A3 SLC1A4 SLC1A5 SLC1A6 SLC1A7

Column: 1471-2148-10-117.nxml--EAAT_nomenclature
Caption: In mammals, five EAAT genes (EAAT **1**)  Gene Aliases in Different NomenclaturesEAAT3EAAT2EAAT1EAAT4EAAT5
Genes (5): SLC1A1 SLC1A2 SLC1A3 SLC1A6 SLC1A7
